Gene lists read by software from the paper's tables and supplementary files (Rummagene). Names were converted to human gene symbols, whatever the organism studied; row order is not kept.

Genes (90): BUB1, BUB1B, TICRR, KIF4A, KIF2C, CDC25C, RAD54L, NUSAP1, RXFP1, HMMR, NUF2, HJURP, NEK2, MCM10, ANLN, VWA7, MYBL2, CDK1, EXO1, CDCA8, CDCA3, PDHX, PRR11, KIF11, ASPM, SGO1, TROAP, CDCA2, CENPI, GINS1, COMMD9, CENPK, RAD51AP1, KIF23, EME1, RRM2, KIF20A, ANKRD42, E2F8, TPX2, PRC1, CKAP2L, CDC20, DTL, MKI67, ARHGAP11A, CCNB1, DACT3, CDC45, ASF1B, TCF19, UHRF1, CCNF, DLGAP5, CENPA, WDR62, NDC80, POLQ, RACGAP1, DEPDC1, UBE2C, CDC6, FANCD2, CDCA5, MRPL48, CENPE, KIFC1, CDKN3, MAD2L1, SKA1, RC3H1, TTK, CIP2A, KIF18B, KIF18A, TOP2A, GTSE1, DIAPH3, SKA3, NCAPG, FOXM1, BIRC5, PLK1, SPC25, FANCI, HELLS, SGO2, MELK, ZWINT, TRIP13
Column: pone.0255718.s002.xlsx-Dataset-Name_of_dataset_Module_with_seed_HMMR; pone.0255718.s002.xlsx-Dataset-Unnamed_3
Caption: molecular function, and cellular component, pathways, protein domain, and expression site are accessible in **S2 Appendix**  Functional enrichment results for the local module exploited for the seed gene HMMR.(XLSX)  Click here for additional data file

Genes (133): TFAP4, TGIF1, HNF4A, HMX1, NFIC, ZIC1, PLAU, FOXC1, REST, CTCF, NR1H3, TFAP2A, POU2F1, CRX, GSC, LHX8, CREB1, FOXK1, ZNF143, SP4, EGR1, JUND, NANOG, ARID3A, SF1, FOXD1, ATF3, RFX1, PRRX2, TAL1, POU5F1, INSM1, PPARG, BSX, HOXC9, KLF7, MYF5, ETV7, GFI1, EHF, BACH2, PITX1, JUNB, HOXB6, HSF1, ZBTB14, HOXA5, NKX2-1, SP1, ATF4, HENMT1, LMO2, RARA, ZBTB18, ELF2, RBPJ, ETS1, NR5A1, HNF1A, EN1, ASCL2, ISX, BARHL1, PAX4, NFE2, NHLH1, GUCY2D, NKX6-1, STAT1, NOBOX, NKX1-1, POU4F3, BACH1, SRF, RXRA, NRF1, ZNF513, FOSB, E2F1, VAX2, VSX2, YY1, SOAT1, SPI1, ATF1, JUN, MSX2, MEF2A, GBX1, ELF3, PAX7, MNX1, ISL2, TEAD1, MYC, OTX1, RAB40B, TCF12, TCF3, HOXA9, RREB1, FOXA1, LHX4, NFYA, POU6F1, PAX6, NR5A2, ESRRA, DMBX1, ELK1, HOXB4, GABPA, CUX1, LHX3, MEIS2, CDX2, IRF1, HOXA3, RORA, NR4A2, JDP2, ARNT, FOS, E4F1, PPARA, NR6A1, DBX2, HOXB13, HOXB9, ONECUT1, HOXD8, GATA1, PBX1
Column: pone.0255718.s002.xlsx-Transcription_factor-Analysis_Transcription_factor

Genes (88): TRIM45, ECT2, NDC80, CRIPTO, TPX2, SKA3, DLGAP5, E2F8, CLEC10A, RXFP1, MOSMO, RRM2, UHRF1, KIF20A, MKI67, CDKN3, TCF19, FOXP4, UBE2T, SGO2, BUB1, STIL, TICRR, FOXM1, TROAP, FANCI, MRPL48, RIPOR2, BARD1, SKA1, C2orf69, ASPM, FRMD4A, CENPL, CDC45, TOPBP1, CIP2A, DEPDC1, DTL, E2F2, KIF14, GINS1, NCAPG2, CDK1, CKAP2L, TOP2A, QSOX1, CENPA, PRR11, RAD51AP1, TTK, PRC1, KIFC1, DEPDC1B, RAD54L, SGO1, KIF23, GTSE1, C9orf40, FANCD2, CENPK, HELLS, KIF2C, KIF18A, WDHD1, SPC25, NUSAP1, KIF11, LEFTY2, WDR62, ZWINT, MCM10, ANLN, EXO1, FANCB, RSU1, ESCO2, BUB1B, XRCC2, LMNB1, CDCA8, PLCL2, CENPE, GPSM2, OR7E24, ARHGAP11A, CENPF, KIF18B
Column: pone.0255718.s003.xlsx-Dataset-Name_of_dataset_Module_with_seed_ECT2; pone.0255718.s003.xlsx-Dataset-Unnamed_3
Caption: with the Cyclin D-associated events in G1. For more information about these results, see **S3 Appendix**  Functional enrichment results for the local module exploited for the seed gene ECT2.(XLSX)  Click here for additional data file

Genes (145): HOXB3, LMO2, POU3F4, RAB40B, ONECUT1, PAX7, HOXC6, HOXB4, GABPA, POU6F1, TAL1, PLAU, FOXC1, PPARA, NR4A2, HNF1A, RREB1, POU2F1, LHX8, TGIF1, SPI1, RXRA, DLX3, ASCL2, ISL2, MAFB, STAT1, NKX1-1, PITX3, CRX, SPDEF, FOSB, NKX6-1, HENMT1, BARHL1, HOXB9, TFAP4, JUN, CREB1, NFIC, ELF1, ELF3, SRF, PBX1, HOXA9, GSC, ATF1, PPARG, DLX5, MEF2A, PHOX2A, CUX1, ARID3A, EN1, BACH1, SP4, VAX2, VSX2, NR1H3, ZIC1, PAX6, MNX1, ZBTB18, NR5A2, HOXC9, DBX2, MYF5, LHX4, LHX3, FOS, ESR2, CDX2, EGR1, PAX5, ATF3, EHF, NANOG, PRRX1, RORA, IRF1, INSM1, ISX, E2F1, NR5A1, ETS1, PRRX2, NOBOX, E4F1, HOXA13, HNF4A, HOXA7, FOXK1, ELK1, ELF2, JDP2, HOXB13, TEAD1, ATF4, JUNB, FOXD1, ESX1, MEIS2, PDX1, NKX2-1, ATF6, CTCF, REST, NR6A1, GFI1, ARNT, NFE2, PITX1, HERPUD1, NFYA, TCF3, SP1, OTX1, MYC, HOXA3, JUND, ZNF143, KLF7, RFX1, YY1, SOAT1, GUCY2D, HOXD10, HOXB7, ESR1, HSF1, FOXD3, ESRRA, HOXB6, BARX1, NHLH1, NRF1, ZBTB14, HOXA5, BSX, POU3F2, ETV7, TCF12, RARA, SF1, ZNF513
Column: pone.0255718.s003.xlsx-Transcription_factor-Analysis_Transcription_factor

Paper: PMC8351981
